Gene lists read by software from the paper's tables and supplementary files (Rummagene). Names were converted to human gene symbols, whatever the organism studied; row order is not kept.

Genes (335): TM7SF2, CCN2, RFTN1, MGLL, HOXC11, COLEC12, TNNT2, SPOCK1, OR51B4, AQP3, CD44, RESF1, ADRB2, PDE1C, NQO1, ROBO4, LRATD2, GPR87, VCX, HOXB9, OGFRL1, LARGE1, PWWP2B, TP53I11, GPR4, NDRG4, PLD3, TMEM91, TUBB2A, SVIP, PLCB4, LMO7, SLAMF7, DCLK1, STXBP6, LOXL4, STBD1, VCX2, PLCB2, CALB1, MT1E, AKR1C1, RAB17, ABCC3, GLIPR2, CD22, RGS2, COL6A1, VGF, IGFBP2, FGF2, SQSTM1, TNK1, MYO5B, EXOC3L2, SHISA2, IL1B, MOB3B, ABCA1, TNFRSF11B, ADAMTS6, ISG20, SH2B3, IFFO1, TUBA1A, KIAA0040, LDB2, GSG1, DNAAF3, KRT80, SFRP1, CCRL2, NEO1, APLN, BIRC7, TOX2, MMP14, ADORA2A, TIMP3, DBNDD2, TFF2, HEY1, TXNIP, ADRA1B, TSKU, RASGRF2, ZNF232, LMCD1, NTN4, DPYSL3, PDK3, IL24, VAV1, ZNF32, TM4SF19, DTNA, TFPI2, NOS3, MFSD6, DCBLD2, KCNJ4, KRT15, C1QTNF1, GNGT2, ACSS2, TOB1, CPED1, GLUL, ELAPOR1, APOBEC3G, SNAPC1, TNS1, GBP2, IL18, GAL, CD163L1, COL18A1, CLMB, ADARB1, ASPHD1, BHLHE40, CNN1, VSIR, FANCF, RTN4RL2, DDIT4, PPP1R14A, EPHX1, XRCC4, MSLN, TWIST2, SERPINB7, CYP11A1, CCNG2, CDH4, NTRK1, EDA2R, G0S2, SCARF1, ARL14, PODXL, EPB41L4B, DUSP4, TNC, CD274, TRIB1, TSPAN18, MYEF2, KLF2, MAN1A1, ADGRE1, ATP6V0E2, SERPINE2, GNE, VXN, STMN3, GPRC5A, SYTL3, RGS9, AFAP1L2, LURAP1L, BRSK1, CBR3, KLHL13, CCDC69, HHEX, DNAJB5, ARG2, VWA1, AJAP1, S100A4, TIE1, SULF2, SLC14A1, OPHN1, ID3, HBEGF, LOXL1, PDE6G, PLPP2, MARCHF4, DKK1, CCN1, FAM9B, EGLN3, RIPK4, SYNE1, GJC2, SMO, PAQR7, CSDC2, L1CAM, NPPB, GCA, TUBB4A, ABTB3, CCL26, ENPP4, LPXN, SYNGR1, FERMT1, MPP4, PLIN2, SEL1L3, GOLGA8A, ID2, CYBRD1, RIMS2, COXFA4L3, NR2F1, FAM89A, FGF1, DTWD2, SLFN11, ITGB4, TRIM7, SERPINE1, FSTL1, TMEM158, CROCC, ARHGEF16, KCNMA1, OR51B5, ITGAX, C14orf132, TMEM171, ITPRID2, ANKRD2, IL6R, SAT1, IL12A, MALL, FOXF1, ECM1, SCG2, PIK3CG, LGR4, S100A2, CCL2, PRKCE, CPA4, CNIH3, CYP24A1, VSTM1, TLN2, SEMA3F, HBG2, HBE1, EPHA4, SELENOM, PRKCH, CGA, ARHGAP30, CA9, CD79B, EFNB2, ZNF700, RAP1GAP, PTPRN, FTL, ARHGDIB, TNFSF15, GJA5, WNT9A, COL5A3, FLNC, LIMS2, TFAP2C, NRN1, VCX3A, ELOVL2, DYSF, RRAGD, ABI3, SECTM1, NAGA, KISS1, RGCC, EVI2B, CYP27C1, HPCAL1, DAAM1, MATN2, EFNB3, S1PR1, OLR1, PLXNA2, APOBEC3D, MECOM, VANGL2, MAP1LC3C, FKBP11, NRIP3, ACSL5, PLXNA3, KDM1A, CRADD, GPER1, OAS3, TGM2, IL1A, ANPEP, SPN, G6PD, NTSR1, CALHM3, BMF, LRRC20, ADD2, WWC3, SLC16A3, ALDOC, TAGLN, TNNC1, CYB5A, CADM1, FN1, HSD11B1, GNG2, EVI2A, TPD52L1, KCTD4, SMAD6, LETM2, PLEKHB1, ADAM8, PITPNM3, ICAM2, DMKN, PRXL2A, PSD4, IL11, TINCR, LBHD1, RNASE1
Column: 41419_2021_3539_MOESM7_ESM.xlsx-DEGs-F8-S_vs_G2-R
Caption: of 337 differentially expressed genes (DEGs) between HN9-R and HN9-S clones, and there were **1**  RNA sequencing DEGs list

Genes (335): PIK3CG, SYNE1, CADM1, MALL, CPA4, EXOC3L2, ID3, FN1, LPXN, OLR1, OGFRL1, ELOVL2, CYP27C1, SPOCK1, FKBP11, HHEX, SMAD6, TWIST2, FLNC, CALHM3, DNAJB5, DAAM1, RIMS2, CPED1, RASGRF2, VANGL2, TMEM91, FAM89A, LGR4, ABTB3, HBE1, LMCD1, SLFN11, NTRK1, APLN, COLEC12, FERMT1, CYB5A, ZNF32, ANKRD2, FTL, C1QTNF1, ID2, KCTD4, EFNB2, TIE1, ECM1, MT1E, RGS2, EVI2A, ABI3, ARHGEF16, LARGE1, EDA2R, CCNG2, CCN1, MGLL, HBG2, RNASE1, TNS1, NTSR1, TINCR, CBR3, HOXB9, NTN4, ATP6V0E2, SYNGR1, ISG20, TSPAN18, LMO7, TNFSF15, AKR1C1, STXBP6, ABCA1, MARCHF4, GNE, GSG1, EPB41L4B, DYSF, NR2F1, ARL14, DPYSL3, TIMP3, VSIR, ASPHD1, CCL2, TMEM171, CD44, LOXL4, GNGT2, PODXL, KLHL13, VCX2, TAGLN, HSD11B1, EPHA4, AJAP1, HOXC11, COXFA4L3, KRT80, ADD2, IL11, COL5A3, PLCB4, KRT15, CYP11A1, DTNA, BMF, LRATD2, TUBB2A, TM7SF2, ADORA2A, IL1A, DKK1, ROBO4, CROCC, TRIM7, TNFRSF11B, VXN, SERPINB7, TNNC1, KLF2, CCDC69, ITGAX, GBP2, NPPB, GLIPR2, OPHN1, S1PR1, NDRG4, KCNJ4, PLPP2, STBD1, SPN, LURAP1L, LDB2, EVI2B, SNAPC1, TFAP2C, DCBLD2, KCNMA1, LOXL1, CLMB, IFFO1, WWC3, ICAM2, NAGA, TFF2, PAQR7, SELENOM, IL6R, CD79B, TNK1, MPP4, SEMA3F, LBHD1, COL18A1, PSD4, GNG2, ADRB2, MYEF2, GLUL, CCN3, SYTL3, PWWP2B, NRN1, G6PD, ACSL5, NQO1, SVIP, RAP1GAP, CCN2, KIAA0040, CRADD, HEY1, G0S2, GPR87, CDH4, DBNDD2, EFNB3, GOLGA8A, SCG2, PPP1R14A, PRXL2A, PRKCH, VCX3A, TPD52L1, TMEM158, DCLK1, APOBEC3D, MAP1LC3C, CD274, NRIP3, RGS9, SLC16A3, DTWD2, BRSK1, DMKN, ARHGDIB, SERPINE1, TP53I11, SFRP1, CD163L1, PLD3, OAS3, CCL26, IL1B, EGLN3, SAT1, FGF1, CNIH3, LRRC20, GJC2, VAV1, VWA1, AFAP1L2, TLN2, TUBB4A, RAB17, CCRL2, DDIT4, KISS1, MSLN, TNNT2, DUSP4, ANPEP, GPER1, APOBEC3G, FSTL1, PLXNA2, DNAAF3, RGCC, VCX, ADAM8, ADGRE1, SECTM1, GJA5, ZNF700, CGA, RESF1, XRCC4, PDE6G, L1CAM, SQSTM1, NOS3, SLC14A1, TRIB1, VGF, TUBA1A, CSDC2, SH2B3, MYO5B, S100A2, PLXNA3, EPHX1, PTPRN, SHISA2, PRKCE, SULF2, ELAPOR1, RIPK4, ADAMTS6, SMO, ITGB4, SCARF1, CD22, IL24, SEL1L3, IL18, FAM9B, MMP14, ARG2, RRAGD, PDK3, NEO1, C14orf132, CYBRD1, RTN4RL2, PLEKHB1, MAN1A1, TFPI2, ADRA1B, MATN2, HPCAL1, FOXF1, CALB1, TNC, PITPNM3, WNT9A, ARHGAP30, HBEGF, LIMS2, GPR4, BHLHE40, ITPRID2, TOX2, TGM2, TM4SF19, VSTM1, KDM1A, TOB1, PDE1C, MOB3B, MFSD6, ADARB1, GCA, TSKU, IL12A, PLCB2, ENPP4, STMN3, RFTN1, ACSS2, GPRC5A, LETM2, SERPINE2, BIRC7, S100A4, MECOM, GAL, PLIN2, TXNIP, OR51B4, FANCF, SLAMF7, ABCC3, IGFBP2, AQP3, CYP24A1, ZNF232, CNN1, CA9, FGF2, COL6A1, ALDOC
Column: 41419_2021_3539_MOESM7_ESM.xlsx-DEGs-Unnamed_10
Caption: of 337 differentially expressed genes (DEGs) between HN9-R and HN9-S clones, and there were **1**  RNA sequencing DEGs list

Paper: PMC7935951
